Source: Rummagene, which extracts columns of genes from supplementary tables. Genes are given as human symbols even where the study used another organism, and not in the table's order.

Genes (78): AEBP1 ASCL1 BNC2 CREB3L2 DACH1 DLX1 DLX2 EGR1 EGR3 ELF1 ELK3 ELK4 ESRRG ETS1 FEV FOXM1 FOXO3 GATA2 GATA3 HAND1 HES1 HES6 HEY1 HLX HMGA1 INSM1 INSM2 ISL1 KDM5B KLF10 KLF13 KLF4 KLF6 KLF7 LHX8 LIN28B MBD2 MEOX1 MEOX2 MXI1 MYBL2 NFIA NFIC NFIL3 NR3C1 PBX3 PEG3 PHOX2A PHOX2B PLAGL1 PLSCR1 PRDM6 PRRX1 REST SATB1 SIX1 SIX3 SIX4 SKIL SMAD3 SNAI2 SOX11 SOX9 STAT1 STAT3 TBPL1 TCF7L2 TFAP2B TFE3 ZNF195 ZNF217 ZNF22 ZNF24 ZNF512 ZNF536 ZNF704 ZNF711 ZNF91
Column: 41065_2024_342_MOESM3_ESM.xlsx-merge_2SE_ENSG_clstr_new-gene_name; 41065_2024_342_MOESM3_ESM.xlsx-merge_2SE_ENSG_clstr_new-ENSG_ID

Genes (290): AEBP1 AHR AKNA AR ARID3A ARID5A ARID5B ARNT2 ASCL1 ATF7 BCL11A BCL6 BCL6B BHLHE40 BNC2 CAMTA1 CEBPA CEBPB CEBPD CEBPE CEBPG CREB5 CSRNP1 CSRNP3 CUX1 CUX2 CXXC4 CXXC5 DACH1 DLX1 DLX2 DLX5 DOT1L DRGX EBF1 EBF3 EGR1 ELF1 ELF4 ELK3 ELK4 EPAS1 ERF ERG ETS1 ETS2 ETV1 ETV5 FLI1 FOS FOSB FOSL2 FOXC1 FOXC2 FOXD1 FOXD2 FOXD3 FOXO1 FOXP1 FOXP2 FOXP4 FOXS1 GATA2 GATA3 GATA6 GLI1 GLI2 GLI3 GLIS2 GLMP GTF2I HAND1 HAND2 HES1 HES6 HEY1 HEYL HIC1 HLF HLX HMBOX1 HMG20B HMGA2 HMGN3 HOXA5 HOXB6 HOXB7 HOXB9 HOXC4 HOXC5 HOXC6 HOXC8 HOXC9 HOXD4 HOXD8 HSF2 IKZF1 IKZF3 IKZF4 INSM1 INSM2 IRF1 IRF5 IRF7 IRF8 IRF9 IRX3 IRX5 ISL1 JDP2 JUN JUNB JUND KDM5B KLF10 KLF14 KLF2 KLF3 KLF4 KLF5 KLF6 KLF7 KLF9 LHX1 LTF LYL1 MAF MAFB MAFG MBD3 MBNL2 MECOM MEF2A MEF2C MEIS1 MEIS2 MGA MLXIP MSX1 MTF2 MXD1 MXD4 MYB MYCN MYRF MYT1 MYT1L NCOA3 NFAT5 NFATC1 NFATC2 NFATC4 NFE2 NFE2L3 NFIA NFIB NFIC NFIL3 NFIX NFKB1 NFKB2 NFXL1 NME2 NR0B1 NR1D2 NR2F1 NR2F2 NR3C1 NR4A1 NR4A3 NR5A1 ONECUT2 OSR1 OSR2 PA2G4 PAX5 PBX1 PBX2 PBX3 PEG3 PHOX2A PHOX2B PKNOX2 PLAGL1 PLSCR1 POU2F2 PRDM1 PRDM16 PRDM5 PROX1 PRRX1 PRRX2 PURA RARG REL REST RFX3 RORA RORC RUNX1 RUNX2 RUNX3 SATB1 SETBP1 SHOX2 SMAD5 SNAPC2 SON SOX11 SOX12 SOX13 SOX17 SOX18 SOX2 SOX4 SOX5 SOX6 SOX7 SOX8 SOX9 SP110 SP140 SPI1 SPIC SREBF2 ST18 STAT1 STAT4 STAT5A STAT5B STAT6 TAL1 TBPL1 TBX2 TBX20 TBX21 TBX3 TCF15 TCF21 TCF4 TCF7 TCF7L1 TEAD1 TEAD2 TEAD3 TEF TFAP2A TFAP2B TFCP2L1 TFDP2 TFEC TGIF1 THRA TLX2 TLX3 TRAFD1 TSC22D1 TSHZ1 TSHZ2 TWIST1 TWIST2 WT1 ZBTB18 ZBTB20 ZBTB46 ZBTB47 ZBTB7B ZBTB7C ZEB1 ZEB2 ZFHX2 ZFHX3 ZFPM2 ZNF195 ZNF217 ZNF219 ZNF23 ZNF334 ZNF385A ZNF428 ZNF436 ZNF462 ZNF467 ZNF503 ZNF536 ZNF580 ZNF618 ZNF703 ZNF704 ZNF780A
Column: 41065_2024_342_MOESM4_ESM.xlsx-MMadrenal_NKMcluster_20240327-ENSG_ID; 41065_2024_342_MOESM4_ESM.xlsx-MMadrenal_NKMcluster_20240327-gene_symbol

Paper: PMC11562103
